Gene lists read by software from the paper's tables and supplementary files (Rummagene). Names were converted to human gene symbols, whatever the organism studied; row order is not kept.

Genes (6): IL1RAPL1, RUNX1, ACE, BAG2, ANK3, ROCK2
Column: Supplemental_Tables.docx-3-HEX_1

Paper: PMC11874742
